Paper: PMC5443557 (part 2 of 2)
Source: Rummagene, which extracts columns of genes from supplementary tables. Genes are given as human symbols even where the study used another organism, and not in the table's order.

Column: pone.0178316.s004.xls-Table_P-Unnamed_13
Caption: enrichment of MPNST vs. NF up- and downregulated genes (Tables A to F in **S4 Table**)  Functional characterization of the MPNST vs. NF gene signature.(XLS)  Click here for additional data file
Genes (34): ACAT1 ALDH6A1 ALDH9A1 ASPA ATP1B3 CX3CR1 DUSP3 EGLN2 EPB41L2 FABP7 GK GLG1 GLUD1 GNAQ GSK3B HCK HLA-DRB1 HMGCS2 ILK IRF5 ITPR3 JUN KRAS LEPR ME1 MYC NFKB1 NUDT12 PDGFB PIK3CB RNASE3 SERPINA5 SMAD2 UPB1

Column: pone.0178316.s004.xls-Table_P-Unnamed_14
Caption: enrichment of MPNST vs. NF up- and downregulated genes (Tables A to F in **S4 Table**)  Functional characterization of the MPNST vs. NF gene signature.(XLS)  Click here for additional data file
Genes (29): ACSL1 ALDH3A2 ALDH7A1 AOX1 CCL11 CD274 CNDP1 CRK DUSP8 GLUD2 GRK2 GYS2 HLA-DRB5 INPP5D INPP5K ITGA6 ITPR2 JUN KRAS LPL MAOA MRAS NFKB1 NFKBIB PCK1 PIK3CB PIK3R1 PROS1 SHC4

Column: pone.0178316.s004.xls-Table_P-Unnamed_15
Caption: enrichment of MPNST vs. NF up- and downregulated genes (Tables A to F in **S4 Table**)  Functional characterization of the MPNST vs. NF gene signature.(XLS)  Click here for additional data file
Genes (31): ACADM ACSL6 ALDH7A1 AOC3 CA4 CFB CNDP1 CSF1R CTNNA3 FGF1 GLUL GRK3 HK1 HLA-DMB IL1B ITGA1 ITPR3 KRAS MAOB MAP3K1 MAPK1 NFKB1 NFKBIB PC PCCB PIK3C2B PIK3CB PIK3R1 PRKCA SHC4 TNF

Column: pone.0178316.s004.xls-Table_P-Unnamed_16
Caption: enrichment of MPNST vs. NF up- and downregulated genes (Tables A to F in **S4 Table**)  Functional characterization of the MPNST vs. NF gene signature.(XLS)  Click here for additional data file
Genes (27): ACAA1 ACACB ACAT1 ACSS2 AGPAT3 ALDH7A1 ARG2 CSF2RA DOCK2 FGF4 GK HLA-DOA IL6R ITGA7 KCNMA1 KRAS MAP3K1 MAP3K5 MAPK1 MAPK3 MYC PCK1 PIK3CB PIK3R1 PLD1 THBD TLR7

Column: pone.0178316.s004.xls-Table_P-Unnamed_17
Caption: enrichment of MPNST vs. NF up- and downregulated genes (Tables A to F in **S4 Table**)  Functional characterization of the MPNST vs. NF gene signature.(XLS)  Click here for additional data file
Genes (29): ACAA1 ACSS1 ALDH6A1 ATF4 ATP1A1 CSF3R FGF7 FGR HADH HLA-DOB IKBKB ITGA6 ITGB4 LLGL1 MAOA MAPK1 MAPK3 MAPK8 PDHB PIK3CB PIK3R1 PLD1 PNPLA3 PPP2CA PRKAG2 PTEN PXN SERPING1 WARS1

Column: pone.0178316.s004.xls-Table_P-Unnamed_18
Caption: enrichment of MPNST vs. NF up- and downregulated genes (Tables A to F in **S4 Table**)  Functional characterization of the MPNST vs. NF gene signature.(XLS)  Click here for additional data file
Genes (33): ACADM ACSL5 ACSS2 ALDH7A1 ATP1A2 C1R CAT DAPK1 DGAT2 HLA-DRB1 HMGCS2 INPP5D ITGA1 ITGB8 MAOB MAPK1 MAPK10 MAPK3 MAPK8 MRAS MYH11 NFKB1 PAK5 PI4KA PIK3R1 PIK3R3 PLCB1 PLD1 PPP2R2A PRKCA PTEN SOS2 SRC

Column: pone.0178316.s004.xls-Table_P-Unnamed_19
Caption: enrichment of MPNST vs. NF up- and downregulated genes (Tables A to F in **S4 Table**)  Functional characterization of the MPNST vs. NF gene signature.(XLS)  Click here for additional data file
Genes (29): ACADM ACADVL ATP1A3 C1S CCL2 EPAS1 GNG3 HAGHL HLA-DRB5 ITGAM JUN KRAS MAPK1 MAPK10 MAPK3 MAPK8 MAPK8IP3 NFKBIB NOS1 OCLN PCCB PIK3R3 PIP4K2A PPP2R2B PRKAA2 PRKCA RAP1A SOS2 TOLLIP

Column: pone.0178316.s004.xls-Table_P-Unnamed_20
Caption: enrichment of MPNST vs. NF up- and downregulated genes (Tables A to F in **S4 Table**)  Functional characterization of the MPNST vs. NF gene signature.(XLS)  Click here for additional data file
Genes (29): ACAT1 ACSS1 ALDH7A1 ATP1B2 BCL2 C3 CACNG5 CALM1 CAV1 CCL8 CDH1 FGF1 GNG7 HLA-E ILK KIT LAMA2 LIPE MAP2K7 MAPK1 MAPK10 MAPK3 MCCC1 NGFR PI4K2A PLPP1 PPP2CA PRKAB2 SLC2A1

Column: pone.0178316.s004.xls-Table_P-Unnamed_21
Caption: enrichment of MPNST vs. NF up- and downregulated genes (Tables A to F in **S4 Table**)  Functional characterization of the MPNST vs. NF gene signature.(XLS)  Click here for additional data file
Genes (26): ALDH7A1 AQP7 ATP1B3 BCKDHB C3AR1 CAMK2A CAV2 CCL11 FGF4 GRHPR GRK5 ITGA6 LAMA4 MAPK3 MAPK8 MKNK2 NTRK1 PLPP3 PPP2R2A PRKCA PTPRC SAT1 SHC4 SOS2 TGFBR2 TNF

Column: pone.0178316.s004.xls-Table_P-Unnamed_22
Caption: enrichment of MPNST vs. NF up- and downregulated genes (Tables A to F in **S4 Table**)  Functional characterization of the MPNST vs. NF gene signature.(XLS)  Click here for additional data file
Genes (23): ACSL5 ACYP2 ALDH4A1 C4A CAMK2G CD9 ELMO1 FGF7 GSK3B ITGAM LAMB2 MAPK10 MAPK8 NOS1 NR4A1 NTRK2 PCK1 PIK3R3 PPP2R2B PTEN SLC27A1 SYK TNF

Column: pone.0178316.s004.xls-Table_P-Unnamed_23
Caption: enrichment of MPNST vs. NF up- and downregulated genes (Tables A to F in **S4 Table**)  Functional characterization of the MPNST vs. NF gene signature.(XLS)  Click here for additional data file
Genes (21): ARHGEF6 ATP2B2 BTK C4B CALM1 CD14 CDC42 FOXO1 HCK IKBKB ITGB8 LPL MAPK10 NTRK3 PIK3R3 PRKAG2 PRKCA RBX1 RXRA SHC4 TRAF6

Column: pone.0178316.s004.xls-Table_P-Unnamed_24
Caption: enrichment of MPNST vs. NF up- and downregulated genes (Tables A to F in **S4 Table**)  Functional characterization of the MPNST vs. NF gene signature.(XLS)  Click here for additional data file
Genes (21): CASP1 CCL2 CD59 CDC42 CDH1 FLT3 IKBKB IL1B INPP5K L1CAM MAP2K7 ME1 MS4A1 MYLK PIK3CB PIK3R3 PRKCA PTEN RXRG SCIN TNF

Column: pone.0178316.s004.xls-Table_P-Unnamed_25
Caption: enrichment of MPNST vs. NF up- and downregulated genes (Tables A to F in **S4 Table**)  Functional characterization of the MPNST vs. NF gene signature.(XLS)  Click here for additional data file
Genes (21): CARD6 CD33 CDS2 CGN DAPK2 IFITM1 JUN KRAS MAG PAK5 PCK1 PDGFA PHKB PIK3R1 PIK3R3 PLPP1 PRKG1 SLC2A1 SOS2 TGFBR2 TLR1

Column: pone.0178316.s004.xls-Table_P-Unnamed_26
Caption: enrichment of MPNST vs. NF up- and downregulated genes (Tables A to F in **S4 Table**)  Functional characterization of the MPNST vs. NF gene signature.(XLS)  Click here for additional data file
Genes (19): ACSL5 CD34 CD79A GAB2 GLI1 JAM2 KRAS MAPK1 MPZ PDGFB PHKG2 PLPP3 RYR3 SHC4 SLC2A4 SOS2 SRC SYNJ1 TLR2

Column: pone.0178316.s004.xls-Table_P-Unnamed_27
Caption: enrichment of MPNST vs. NF up- and downregulated genes (Tables A to F in **S4 Table**)  Functional characterization of the MPNST vs. NF gene signature.(XLS)  Click here for additional data file
Genes (15): ARRB1 ASAP2 CALM1 CD36 CD81 CTNNA3 MAPK3 NCAM1 PIK3CB PPARG PRB2 RRAS SRC TLR4 TNF

Column: pone.0178316.s004.xls-Table_P-Unnamed_28
Caption: enrichment of MPNST vs. NF up- and downregulated genes (Tables A to F in **S4 Table**)  Functional characterization of the MPNST vs. NF gene signature.(XLS)  Click here for additional data file
Genes (15): ADIPOQ ARRB2 CAMK2A CD59 GAB2 GSK3B MAPK8 NCAM2 PIK3R1 RXRA SLC12A2 SPTAN1 STAT5A TLR5 TNF

Column: pone.0178316.s004.xls-Table_P-Unnamed_29
Caption: enrichment of MPNST vs. NF up- and downregulated genes (Tables A to F in **S4 Table**)  Functional characterization of the MPNST vs. NF gene signature.(XLS)  Click here for additional data file
Genes (16): BIRC3 BST1 C3 CAMK2A CAMK2G CD36 CDC42 MAP3K1 MAPK10 NFKB1 NRCAM PRKAA2 PRKCA RXRG SRC TNF

Column: pone.0178316.s004.xls-Table_P-Unnamed_30
Caption: enrichment of MPNST vs. NF up- and downregulated genes (Tables A to F in **S4 Table**)  Functional characterization of the MPNST vs. NF gene signature.(XLS)  Click here for additional data file
Genes (13): CAMK2G CDC42 IKBKB MAP2K7 MAP3K5 MAPK1 NFKBIB OCLN PRKAB2 SCD TJP1 TRAF6 VAMP2

Column: pone.0178316.s004.xls-Table_P-Unnamed_31
Caption: enrichment of MPNST vs. NF up- and downregulated genes (Tables A to F in **S4 Table**)  Functional characterization of the MPNST vs. NF gene signature.(XLS)  Click here for additional data file
Genes (11): CALM1 CLDN5 ITGA6 MAP3K11 MAPK1 MAPK3 NLGN3 PIK3CB PIK3R3 RAP1A SCP2

Column: pone.0178316.s004.xls-Table_P-Unnamed_32
Caption: enrichment of MPNST vs. NF up- and downregulated genes (Tables A to F in **S4 Table**)  Functional characterization of the MPNST vs. NF gene signature.(XLS)  Click here for additional data file
Genes (11): ADIPOQ BCL2 CADM3 CFLAR JUN MAPK3 MAPK8 MYC MYH14 PIK3R1 RIPK1

Column: pone.0178316.s004.xls-Table_P-Unnamed_33
Caption: enrichment of MPNST vs. NF up- and downregulated genes (Tables A to F in **S4 Table**)  Functional characterization of the MPNST vs. NF gene signature.(XLS)  Click here for additional data file
Genes (10): ACTN4 ATF4 CD14 CD36 GNG2 KIT MAPK10 MAPK8 PTPRC SORT1

Column: pone.0178316.s004.xls-Table_P-Unnamed_34
Caption: enrichment of MPNST vs. NF up- and downregulated genes (Tables A to F in **S4 Table**)  Functional characterization of the MPNST vs. NF gene signature.(XLS)  Click here for additional data file
Genes (8): KRAS MAPK1 MAPK10 MPDZ NFKB1 PTPRF RELN SOS2

Column: pone.0178316.s004.xls-Table_P-Unnamed_35
Caption: enrichment of MPNST vs. NF up- and downregulated genes (Tables A to F in **S4 Table**)  Functional characterization of the MPNST vs. NF gene signature.(XLS)  Click here for additional data file
Genes (8): CLDN1 JAM2 LAMA2 MAPK3 NTRK1 PAK5 PTPRF TRAF6

Column: pone.0178316.s004.xls-Table_P-Unnamed_36
Caption: enrichment of MPNST vs. NF up- and downregulated genes (Tables A to F in **S4 Table**)  Functional characterization of the MPNST vs. NF gene signature.(XLS)  Click here for additional data file
Genes (8): CCL28 CLDN9 LAMA4 NTRK2 PTEN PYGB SELE YWHAH

Column: pone.0178316.s004.xls-Table_P-Unnamed_37
Caption: enrichment of MPNST vs. NF up- and downregulated genes (Tables A to F in **S4 Table**)  Functional characterization of the MPNST vs. NF gene signature.(XLS)  Click here for additional data file
Genes (7): CALM1 LAMB2 PXN PYGL SELL TAOK3 VAPA

Column: pone.0178316.s004.xls-Table_P-Unnamed_38
Caption: enrichment of MPNST vs. NF up- and downregulated genes (Tables A to F in **S4 Table**)  Functional characterization of the MPNST vs. NF gene signature.(XLS)  Click here for additional data file
Genes (7): CAMK2A CDC42 PDGFA RAP1A SELP SLC2A4 SMAD2

Column: pone.0178316.s004.xls-Table_P-Unnamed_39
Caption: enrichment of MPNST vs. NF up- and downregulated genes (Tables A to F in **S4 Table**)  Functional characterization of the MPNST vs. NF gene signature.(XLS)  Click here for additional data file
Genes (7): BCL2 CAMK2G PDGFB ROCK1 SELPLG SMAD4 SOS2

Column: pone.0178316.s004.xls-Table_P-Unnamed_40
Caption: enrichment of MPNST vs. NF up- and downregulated genes (Tables A to F in **S4 Table**)  Functional characterization of the MPNST vs. NF gene signature.(XLS)  Click here for additional data file
Genes (7): CCL2 CNTN2 MITF PIK3R3 PRKCA ROCK1 SREBF1

Column: pone.0178316.s004.xls-Table_P-Unnamed_41
Caption: enrichment of MPNST vs. NF up- and downregulated genes (Tables A to F in **S4 Table**)  Functional characterization of the MPNST vs. NF gene signature.(XLS)  Click here for additional data file
Genes (7): CALM1 CCL8 CLDN5 MAPK1 MYC RPS6KA5 SOS2

Column: pone.0178316.s004.xls-Table_P-Unnamed_42
Caption: enrichment of MPNST vs. NF up- and downregulated genes (Tables A to F in **S4 Table**)  Functional characterization of the MPNST vs. NF gene signature.(XLS)  Click here for additional data file
Genes (7): CCL11 CDC42 CLDN1 MAPK3 NFKB1 PIK3R3 SRC

Column: pone.0178316.s004.xls-Table_P-Unnamed_43
Caption: enrichment of MPNST vs. NF up- and downregulated genes (Tables A to F in **S4 Table**)  Functional characterization of the MPNST vs. NF gene signature.(XLS)  Click here for additional data file
Genes (6): CCL19 CLDN9 MAPK8 MKNK1 NTRK1 TLN1

Column: pone.0178316.s004.xls-Table_P-Unnamed_44
Caption: enrichment of MPNST vs. NF up- and downregulated genes (Tables A to F in **S4 Table**)  Functional characterization of the MPNST vs. NF gene signature.(XLS)  Click here for additional data file
Genes (6): CCL21 MAPK10 NRXN3 PDGFA SOCS2 TNXB

Column: pone.0178316.s004.xls-Table_P-Unnamed_45
Caption: enrichment of MPNST vs. NF up- and downregulated genes (Tables A to F in **S4 Table**)  Functional characterization of the MPNST vs. NF gene signature.(XLS)  Click here for additional data file
Genes (5): CCL24 MAP2K7 NRXN1 PDGFB PDGFD

Column: pone.0178316.s004.xls-Table_P-Unnamed_46
Caption: enrichment of MPNST vs. NF up- and downregulated genes (Tables A to F in **S4 Table**)  Functional characterization of the MPNST vs. NF gene signature.(XLS)  Click here for additional data file
Genes (5): ACTN4 CD34 CXCL12 MAP4K2 PIK3CB

Column: pone.0178316.s004.xls-Table_P-Unnamed_47
Caption: enrichment of MPNST vs. NF up- and downregulated genes (Tables A to F in **S4 Table**)  Functional characterization of the MPNST vs. NF gene signature.(XLS)  Click here for additional data file
Genes (5): CD58 PIK3R1 RAP1A SOS2 TLN2

Column: pone.0178316.s004.xls-Table_P-Unnamed_48
Caption: enrichment of MPNST vs. NF up- and downregulated genes (Tables A to F in **S4 Table**)  Functional characterization of the MPNST vs. NF gene signature.(XLS)  Click here for additional data file
Genes (5): PIK3R3 PLD1 RASGRF2 SDC3 TIAM1

Column: pone.0178316.s004.xls-Table_P-Unnamed_49
Caption: enrichment of MPNST vs. NF up- and downregulated genes (Tables A to F in **S4 Table**)  Functional characterization of the MPNST vs. NF gene signature.(XLS)  Click here for additional data file
Genes (5): CAV1 CCR2 CDH1 PPARG RRAS

Column: pone.0178316.s008.xls-S8_Table-Unnamed_1
Caption: six comparisons of NF, MPNST and control phenotypes in cell cultures and nerve tumors; **S8 Table**  List of 2209 genes included in signatures from cell cultures (NF vs. control, MPNST vs. control, MPNST vs. NF) and tumor tissue (MPNST vs. NF, MPNST vs. control, NF vs. control).(XLS)  Click here for additional data file
Genes (2030): A2M AADAC ABCA2 ABCA8 ABCA9 ABCB1 ABCB5 ABCG1 ABHD6 ABI3BP ABLIM1 ABLIM2 ABLIM3 ABTB3 ACACB ACKR1 ACOT7 ACP3 ACP6 ACSBG1 ACSL4 ACTA2 ACTC1 ACTG2 ACTL6B ACVR1 ACVR1C ADA ADAM12 ADAM23 ADAM33 ADAMTS2 ADAMTS3 ADAMTS4 ADAMTS6 ADAMTS8 ADAMTS9 ADAMTSL1 ADAP1 ADD2 ADD3 ADGRA3 ADGRE5 ADGRG1 ADGRG6 ADGRL1 ADGRL4 ADH1B ADHFE1 ADIPOQ ADIRF ADM AFAP1L2 AFF3 AGTR1 AHNAK AHR AIF1L AK4 AK5 AKAP19 AKAP6 AKR1B10 AKR1C1 AKR1C2 ALDH1A1 ALDH1A2 ALLC ALX1 ALYREF AMIGO1 AMIGO2 AMY1A AMY1B AMY1C AMY2A AMY2B ANG ANGPT2 ANGPTL4 ANGPTL7 ANK3 ANKHD1 ANKRD1 ANKRD29 ANKRD30B ANKRD33B ANKRD34C ANLN ANO3 ANXA1 ANXA3 ANXA8 AOC3 AP1S1 AP1S2 AP3B2 APBA2 APCDD1 APCDD1L APELA APOC2 APOD APOL6 AQP1 AQP7 AR ARF1 ARHGAP11A ARHGAP11B ARHGAP12 ARHGAP15 ARHGAP19 ARHGAP26 ARHGAP28 ARHGAP29 ARHGAP36 ARHGAP39 ARHGAP6 ARHGDIB ARHGDIG ARHGEF10 ARHGEF12 ARHGEF28 ARHGEF37 ARHGEF7 ARL4C ARMH4 ARSJ ART3 ASAH1 ASAP3 ASF1B ASIC1 ASPA ASPH ASPM ASTN1 ASXL3 ATAD2 ATP10A ATP10B ATP11A ATP1A2 ATP1A3 ATP1B1 ATP2C1 ATP8A1 ATP9A ATXN7 AURKA AURKB AZGP1 B3GALT2 B3GALT4 B3GAT1 B4GALNT3 B4GALT6 BACE2 BAIAP2L1 BAMBI BASP1 BBOX1 BCAS1 BCAT1 BCHE BCL11A BCL11B BCL2L13 BDNF BEND6 BEX1 BEX2 BFSP1 BGN BICD1 BID BIRC3 BIRC5 BLTP1 BMAL2 BMP4 BMP5 BMP6 BMP7 BMP8B BNC1 BNC2 BRCA1 BRD4 BRIP1 BTC BTD BTNL9 BUB1 BUB1B C10orf90 C11orf87 C16orf82 C1QTNF3 C1QTNF6 C1S C1orf198 C1orf21 C3 C3AR1 C3orf80 C4A C4B C4orf46 C6orf141 CA10 CA2 CAB39L CABLES1 CACHD1 CACNA1B CACNA1D CACNA1G CACNA2D3 CACNB2 CADM1 CADM2 CADM3 CADM4 CADPS CADPS2 CALB1 CALCA CALHM2 CALU CAMK1D CAMK2N2 CAMK4 CAND2 CAPN3 CAPN5 CAPN6 CAPS CARNS1 CARTPT CASK CASP4 CASQ1 CASQ2 CATSPER2 CAVIN2 CAVIN3 CBLN1 CBLN2 CBR4 CBX1 CBX2 CBX3 CBX7 CCDC160 CCDC3 CCDC8 CCDC80 CCDC85A CCDC85C CCDC88C CCDC9B CCK CCL3 CCL3L3 CCN4 CCNA2 CCNB1 CCNB2 CCND2 CCNE2 CCNL2 CCR1 CCSER1 CD1D CD209 CD24 CD276 CD34 CD36 CD44 CD55 CD58 CD59 CD74 CDA CDC20 CDC25B CDC25C CDC42BPA CDC45 CDC5L CDC6 CDCA2 CDCA3 CDCA4 CDCA5 CDCA7 CDCA7L CDCA8 CDH10 CDH11 CDH19 CDHR1 CDK1 CDK14 CDK2 CDK5R2 CDK6 CDKN2A CDKN3 CDO1 CDT1 CDYL2 CEACAM1 CEBPB CELF2 CEMIP CENATAC CEND1 CENPA CENPE CENPF CENPH CENPI CENPK CENPN CENPU CENPV CENPW CEP41 CEP43 CEP55 CEP68 CERS6 CERT1 CES1 CFAP20DC CFD CFLAR CHDH CHEK1 CHGB CHIA CHL1 CHMP4C CHN2 CHPT1 CHRDL1 CHRNA1 CHRNA3 CHST11 CHST14 CHST2 CHST3 CHSY3 CHURC1-FNTB CIDEC CIITA CIP2A CIRBP CKAP2 CKAP2L CKAP4 CKS1B CKS2 CLDN1 CLDN19 CLEC12A CLEC2B CLEC3B CLEC4D CLGN CLIC5 CLIP1 CLK4 CLMN CLRN1 CLSPN CLU CMBL CMTM5 CNBD2 CNKSR3 CNNM1 CNP CNTF CNTN3 CNTN4 CNTNAP1 CNTNAP2 CNTNAP3 CNTNAP3B COBL COBLL1 COCH COL11A1 COL11A2 COL13A1 COL14A1 COL1A1 COL1A2 COL20A1 COL21A1 COL22A1 COL25A1 COL2A1 COL4A5 COL5A2 COL5A3 COL6A3 COL7A1 COL9A2 COL9A3 COLEC12 COMP CORIN CORO2A COX19 COX7A1 COXFA4L3 CP CPA3 CPD CPE CPEB4 CPED1 CPLX2 CPNE4 CPNE6 CPT1C CPVL CPXM1 CPXM2 CRABP1 CRABP2 CRHBP CRLF1 CRMP1 CRYAB CRYGS CRYL1 CRYM CRYZL1 CSRNP3 CSRP1 CSRP2 CST3 CST6 CT45A1 CT45A10 CT45A2 CT45A3 CT45A5 CT45A6 CT45A7 CT45A8 CT45A9 CTHRC1 CTNNA3 CTNNAL1 CTNND2 CTR9 CTSB CTSD CTSK CTTNBP2 CTXN3 CTXND1 CX3CR1 CXCL12 CXCL14 CXCL16 CXCL5 CXCL6 CYB5A CYB5R2 CYFIP2 CYP21A2 CYP26A1 CYP2E1 CYP2J2 CYP4F11 CYP4F12 CYP4X1 CYP7B1 CYTL1 DAB1 DACH1 DAG1 DAPK1 DAPK2 DBF4 DCAF7 DCAKD DCHS1 DCK DCLK1 DCLK3 DDB2 DDIAS DDR1 DDR2 DEFB124 DEPDC1 DEPDC1B DGAT2 DGKB DGKI DGKZ DHX30 DIO2 DIP2A DIP2C DIPK1B DIRAS1 DISP2 DKK1 DKK3 DLG2 DLGAP5 DLK1 DLX1 DLX2 DLX4 DLX6 DMD DMRT1 DMRT2 DMRTA2 DMRTC1 DMRTC1B DNAAF9 DNAH11 DNAH9 DNAI3 DNAJC24 DNAJC6 DNALI1 DNER DOCK3 DPP10 DPP6 DPPA2 DPY19L2 DPYSL3 DPYSL5 DR1 DRP2 DSCC1 DTL DTNA DTYMK DUSP15 DUSP4 DYNLT3 E2F1 E2F2 E2F7 E2F8 EBF1 EBF3 ECE2 ECHDC2 ECRG4 ECT2 EDN1 EDN3 EDNRA EDNRB EEIG1 EFEMP1 EFHD1 EFNA5 EGFL6 EGFL8 EGFR EGR3 EHBP1 ELAVL2 ELAVL3 ELAVL4 ELFN1 ELFN2 ELK3 ELOVL2 ELOVL7 EME1 EN2 ENDOD1 ENO1 ENTHD1 ENTPD3 EPB41L3 EPB41L4B EPHA3 EPHA7 EPHB2 EPHB4 EPM2AIP1 ERBB3 EREG ERO1B ESCO2 ESM1 ESPL1 ESRP1 ESRRG ETS2 ETV1 ETV5 EVA1C EXO1 EXOSC7 EXT1 EXTL1 EYA1 EYA4 EZH2 F2R F2RL1 F2RL2 FA2H FABP4 FABP7 FAM110B FAM169A FAM171B FAM178B FAM20A FAM43A FAM89A FANCI FAP FAR1 FARP1 FAT3 FAXC FBLIM1 FBLN1 FBN2 FBXL16 FBXL20 FBXO5 FCGR2A FCGR2B FCGR2C FCGR3A FCGRT FCRLA FEN1 FERMT1 FEZ1 FEZ2 FGD1 FGD5 FGF1 FGF12 FGF13 FGF4 FGF5 FGFR1 FGL2 FHDC1 FHIP1B FHL1 FHL5 FIGN FIGNL1 FILIP1L FKBP10 FKBP14 FKBP1B FKBP5 FLI1 FLRT1 FLRT2 FLRT3 FLT1 FLT3 FMN2 FMO2 FMO3 FNBP1 FNBP1L FNTB FOLH1 FOXA1 FOXA2 FOXD1 FOXD3 FOXF1 FOXG1 FOXL2 FOXM1 FOXP1 FPR3 FREM2 FRMD3 FRMD5 FRYL FST FUS FXYD1 FXYD3 FYN FYTTD1 FZD5 GAB1 GABBR1 GABRA1 GABRB3 GABRE GABRG2 GAL GAL3ST1 GALNT13 GALNT14 GALNT16 GALNT5 GALNT6 GALNT7 GALR1 GAP43 GAREM1 GAS1 GAS2 GAS2L3 GAS7 GASK1B GATA2 GATA6 GATM GBP1 GCG GCNT1 GDAP1L1 GDF15 GDNF GDPD3 GFPT2 GFRA1 GFRA2 GFRA3 GGH GINS1 GINS2 GJA3 GJB1 GKAP1 GLCCI1 GLDN GLI2 GLI3 GMNN GMPR GNB4 GNG2 GNG3 GNG4 GNG7 GNRH1 GOLM1 GPATCH2L GPC4 GPCPD1 GPD1 GPD1L GPER1 GPM6A GPM6B GPNMB GPR137B GPR155 GPR158 GPR176 GPR27 GPR37 GPR39 GPRC5A GPRC5B GPX3 GPX7 GRAMD2A GRB14 GREM1 GRIA3 GRIK1 GRIK2 GRIK3 GRIP1 GRM7 GSDMB GSN GSTO1 GSTT2 GSTT2B GTF2A1 GTF2H2C GTSE1 GUCY1A1 GYG2 H1-3 H2AC14 H2AC17 H2AC18 H2AC19 H2AC8 H2AZ1 H2AZ2 H3C11 H3C3 H3C4 H3C8 HAPLN1 HAPSTR1 HAS2 HBEGF HCN1 HEATR5A HECW1 HELLS HEMGN HENMT1 HEPACAM HEPH HGF HHIP HIF3A HIVEP3 HJURP HKDC1 HLA-C HLA-DMA HLA-DMB HLA-DOA HLA-DPA1 HLA-DQA1 HLA-DQA2 HLA-DQB1 HLA-DRA HLA-DRB1 HLA-DRB5 HLX HMCN1 HMG20B HMGA2 HMGB2 HMGB3 HMMR HNRNPL HOPX HOXA10 HOXA13 HOXA2 HOXA3 HOXA5 HOXA7 HOXB13 HOXB5 HOXB9 HOXC13 HOXD1 HOXD13 HPGDS HRH1 HS2ST1 HS3ST3A1 HS3ST3B1 HS6ST2 HSPA12A HSPB2 HSPBAP1 HTR3A HTR7 HYAL1 IER5 IFFO2 IFI27 IFI35 IFI44 IFITM10 IFNLR1 IFT27 IGDCC4 IGF1R IGF2 IGF2BP1 IGF2BP2 IGF2BP3 IGFBP2 IGFBP3 IGSF11 IGSF3 IGSF9B IL11 IL13RA1 IL13RA2 IL1A IL1RAP IL1RAPL1 IL6ST ILDR2 INA INAVA INCENP INHBA INHBB INMT INPP5F INS-IGF2 INSC INSM1 INSM2 IQGAP2 IQGAP3 IRF8 IRX2 IRX3 ISL1 ISLR ITGA4 ITGA6 ITGB3 ITGB4 ITGB8 ITIH5 ITPK1 ITPR3 JAKMIP1 JAM2 JCAD JMJD7-PLA2G4B JPH1 JPH3 JPT1 KALRN KANK4 KAT2B KAZN KCND3 KCNH1 KCNH8 KCNJ2 KCNJ8 KCNK1 KCNMA1 KCNMB2 KCNN4 KCNQ2 KCNQ5 KCNS3 KCTD4 KDELR2 KDELR3 KIAA1549 KIF11 KIF13A KIF13B KIF14 KIF15 KIF18A KIF18B KIF1A KIF20A KIF20B KIF22 KIF23 KIF26A KIF26B KIF2C KIF4A KIF5C KIFC1 KIRREL1 KIRREL3 KIT KLF9 KLHDC8A KLHL23 KLK8 KNL1 KNSTRN KNTC1 KPNA2 KRABD1 KRT18 KRTCAP2 L1CAM LAMA1 LAMA4 LAMP2 LAMP3 LAPTM4B LARGE1 LARP7 LAYN LCTL LDB2 LDB3 LDLRAD4 LENG8 LEP LGALS12 LGALS3 LGI1 LGI3 LGI4 LGR5 LHFPL3 LHX2 LHX8 LIG1 LIMS2 LIPG LMAN1 LMNB1 LMNB2 LMOD1 LMTK1 LONP2 LOXL1 LOXL2 LOXL3 LPAR3 LPL LPXN LRAT LRATD2 LRP12 LRP8 LRRC1 LRRC15 LRRC17 LRRC59 LRRC8B LRRC8C LRRFIP1 LRRN1 LRRTM4 LSM5 LTBP1 LTBP4 LTF LUC7L LUC7L2 LUM LXN LY6K LYN LYPD1 LYPD6B LYPLA1 LYST LYZ MACF1 MACROH2A2 MAD2L1 MAF MAG MAGEL2 MAGI1 MAL MAL2 MAN1A1 MAN2A2 MAOA MAOB MAP3K5 MAP3K9 MAP4 MAP4K4 MAP7D2 MAPK8IP1 MARCHF1 MARVELD2 MAST4 MATN2 MBNL1 MBNL3 MBP MCAM MCHR1 MCM10 MCM2 MCM3 MCM4 MCM5 MCM6 MCTP1 MDK ME2 MECOM MEF2C MEGF10 MEGF9 MEIS2 MELK MELTF MERTK MEST MEX3A MFAP2 MFAP3L MFAP4 MFAP5 MFSD12 MGAM MGARP MGAT2 MGAT3 MGAT5B MGST1 MIA MICAL3 MIMS2 MINDY1 MIS18BP1 MKI67 MKLN1 MKNK1 MKX MLIP MLPH MMD MME MMP1 MMP10 MMP13 MMP14 MMP15 MMP16 MMP19 MMP9 MND1 MOB1A MOB3B MOXD1 MPO MPPED2 MPZ MRAS MRO MRPS18A MRPS25 MS4A3 MSI2 MSX2 MT1F MTARC1 MTHFD2 MTMR7 MTSS1 MTUS1 MUSTN1 MXRA5 MYBL1 MYH11 MYL9 MYLK MYO5B MYO9A MYOC MYOF MYOT MYRFL MYRIP MYT1 MYT1L N4BP2 N4BP2L1 NABP1 NACC2 NALF1 NAP1L2 NAPEPLD NAV1 NAV2 NAV3 NBEAL1 NBR1 NCAM1 NCAPD2 NCAPG NCAPG2 NCAPH NCOA7 NDC80 NDP NDRG1 NDRG2 NDRG4 NDUFA11 NEBL NECAB1 NEFH NEFL NEFM NEGR1 NEIL3 NEK1 NEK2 NELL1 NELL2 NETO2 NF1 NFASC NFAT5 NFATC1 NFATC2 NFIA NFIB NGF NGFR NHLH2 NIM1K NKAIN2 NKD2 NKTR NKX2-2 NKX3-2 NLGN3 NME2 NME9 NMU NOG NPAS2 NPEPPS NPIPB11 NPIPB3 NPIPB4 NPIPB5 NPL NPM3 NPPB NPTX1 NPTX2 NPY NPY2R NR2F2 NR4A1 NR4A2 NRBP2 NRCAM NREP NRG4 NRIP3 NRK NRN1 NRP2 NRXN1 NSD2 NT5DC2 NTNG1 NTRK3 NTS NUDT1 NUDT4 NUF2 NUMB NUP155 NUP42 NUSAP1 NWD2 NXPE3 NXT1 NYNRIN OAF OAS3 OCA2 OCIAD2 OCLN OGFRL1 OGG1 OGT OIP5 OLFM2 OLFM3 OLFML2A OLIG1 OPRD1 OPTN OR51E2 OSBPL6 OSGEP OSTM1 OTUD7A OTUD7B OTULINL OTX2 P2RX3 P2RX7 P2RY14 P3H2 P4HTM PABPC4L PABPN1 PACS2 PACSIN1 PADI2 PAICS PAIP1 PALMD PANX1 PANX2 PAPLN PAPSS2 PAQR6 PARM1 PARPBP PAX3 PBK PBX1 PCBP4 PCDH1 PCDH10 PCDH17 PCDH18 PCDH20 PCDH9 PCDHA1 PCDHA10 PCDHA11 PCDHA12 PCDHA13 PCDHA2 PCDHA3 PCDHA4 PCDHA5 PCDHA6 PCDHA7 PCDHA8 PCDHAC1 PCDHAC2 PCDHB4 PCK1 PCLAF PCLO PCNA PCOLCE PCP4 PCSK1 PCSK2 PCSK5 PCYT1B PDE10A PDE5A PDE7B PDE9A PDGFRA PDGFRL PDK4 PDLIM5 PDPN PDZD2 PDZRN4 PEAR1 PEBP1 PEG10 PET100 PEX1 PEX5L PFKFB4 PHACTR2 PHF11 PHF21B PHF24 PI16 PID1 PIEZO2 PIF1 PIK3IP1 PIM1 PIMREG PIRT PITPNC1 PITX2 PKD2L2 PKIB PKNOX2 PLA2G4A PLA2G4B PLAAT3 PLAAT4 PLAU PLCXD1 PLEKHA4 PLEKHA6 PLEKHA7 PLEKHB1 PLEKHH2 PLGLB1 PLIN1 PLIN4 PLK4 PLLP PLN PLOD2 PLP1 PLPP1 PLXNA4 PLXNB3 PMAIP1 PMCH PMEPA1 PMP2 PMP22 PNISR PNMA2 PODXL POGLUT2 POLR2F PON1 POPDC1 POPDC3 POSTN POU3F2 POU4F1 POU4F2 PPARG PPARGC1A PPFIA1 PPFIBP1 PPL PPM1E PPP1R12B PPP1R14A PPP1R16B PPP1R1C PPP1R2 PPP1R9A PPP2R2B PPP2R2C PRAME PRC1 PRDM1 PRDM13 PRDM16 PRDM6 PRDX2 PRELID3A PRELP PRG2 PRIMA1 PRKAR1B PRKCA PRKCH PRKG2 PROM1 PROS1 PRPF38B PRR11 PRR16 PRRG4 PRRX1 PRRX2 PRSS12 PRSS16 PRSS35 PRTG PRUNE2 PRX PSD3 PTEN PTGDS PTGER4 PTGES PTGFRN PTGIR PTGS2 PTN PTP4A1 PTPDC1 PTPRD PTPRE PTPRG PTPRZ1 PTTG1 PTTG2 PWWP3B PXDN PYCR1 PYROXD2 QKI QPCT QPRT RAB27B RAB2A RAB39A RAB3B RAB7B RABGAP1L RACGAP1 RAD21 RAD51 RAD51AP1 RAD54B RALGAPA2 RALGPS2 RAPGEF3 RASD2 RASGEF1A RASGRF2 RASGRP2 RASL11B RASSF2 RASSF4 RASSF5 RAVER2 RBFOX1 RBFOX3 RBM20 RBM25 RBM39 RBM46 RBM5 RBM6 RBP1 RBP4 RBPMS2 RCAN1 RCAN2 RCN2 RDX RELN RERGL RET RETREG1 RFC4 RFLNB RGS16 RGS17 RGS2 RGS4 RGS5 RGS9 RHNO1 RHOBTB3 RHOJ RHOU RIMKLA RIMKLB RIMS3 RIPK4 RIPOR2 RIT2 RMI2 RNASE1 RNF112 RNF128 RNF144B RNF150 RNF157 RNF182 ROPN1 ROPN1B ROR2 RPRM RPS6KA5 RPS9 RRM2 RSPO2 RSPO3 RTKN RUBCNL RUFY3 RUNX1 RUNX2 RUNX3 RXRG S100A4 S100A6 S100B S1PR2 SACK1D SALL1 SALL3 SAMHD1 SAP30L SASH1 SATB1 SATB2 SBF2 SBSPON SCAF11 SCARB2 SCD SCG2 SCG3 SCN1A SCN2A SCN4B SCN7A SDC1 SDHAF3 SEC14L5 SEC61G SECISBP2L SELENOP SELP SELPLG SEMA3A SEMA3B SEMA3D SEMA3F SEMA3G SEMA4F SEMA6A SEMA6B SEMA6D SEPTIN3 SEPTIN5 SEPTIN6 SEPTIN8 SERINC2 SERINC5 SERPINA3 SERPINB2 SERPINB6 SERPINF1 SERPING1 SERPINH1 SERPINI1 SERTAD4 SESN3 SET SEZ6L2 SFMBT2 SFPQ SFRP2 SFSWAP SGCB SGCD SGO1 SGO2 SGPP2 SH2D5 SH3BP5 SH3D19 SH3GL2 SH3PXD2A SH3TC2 SHC4 SHCBP1 SHISA2 SHISA3 SHISA9 SHISAL1 SHMT2 SHOX2 SHROOM1 SHROOM3 SHTN1 SIKE1 SIM1 SIM2 SINHCAF SIRPA SIRPB1 SIX1 SIX3 SIX4 SKA1 SKIDA1 SKP2 SLAIN1 SLAIN2 SLC12A7 SLC14A1 SLC15A2 SLC15A3 SLC16A3 SLC16A4 SLC16A6 SLC16A7 SLC16A9 SLC17A6 SLC1A1 SLC1A3 SLC22A3 SLC24A2 SLC24A4 SLC25A20 SLC25A27 SLC25A33 SLC25A48 SLC25A53 SLC26A7 SLC29A4 SLC31A1 SLC35F1 SLC38A1 SLC38A4 SLC38A9 SLC39A8 SLC44A1 SLC4A4 SLC5A5 SLC6A1 SLC6A11 SLC6A17 SLC7A11 SLC7A14 SLC7A2 SLC8A1 SLCO2A1 SLCO4A1 SLIT2 SLITRK4 SLITRK6 SMAD3 SMC4 SMCO3 SMIM3 SMOC1 SMTN SNAI2 SNAP25 SNCA SNCAIP SNCG SNX5 SOBP SOCS5 SOD3 SORBS1 SORBS2 SORCS1 SORL1 SORT1 SOSTDC1 SOWAHA SOX10 SOX11 SOX17 SOX4 SOX5 SOX8 SOX9 SPAG5 SPATA6 SPATS2 SPC24 SPC25 SPDL1 SPHK1 SPHKAP SPOCK3 SPON1 SPP1 SPRY1 SPRY2 SPRY4 SPTAN1 SPTB SPTBN1 SPTLC3 SQOR SRGAP1 SRGAP2B SRGAP2C SRRM3 SRSF11 SRXN1 SSBP2 SSTR1 ST3GAL4 ST6GAL1 ST6GAL2 ST6GALNAC2 ST6GALNAC5 ST8SIA1 ST8SIA3 STAC2 STAG1 STAMBPL1 STARD13 STARD9 STAT6 STC2 STEAP1 STEAP1B STEAP2 STIL STIMATE STIMATE-MUSTN1 STING1 STK26 STK32A STK32B STMN2 STON2 STOX2 STRBP STX11 SULF1 SULF2 SULT4A1 SUPT20H SUV39H2 SUZ12 SVIL SVIP SYN1 SYN2 SYNGR3 SYNJ2 SYNPO2 SYNPR SYT1 SYT11 SYT13 SYT16 SYT2 SYT7 SYT9 TAB2 TAC1 TACC1 TACC3 TAF15 TAFA1 TAFA2 TAFA4 TAFA5 TAGLN TAGLN2 TARS3 TBC1D4 TBX1 TBX3 TBX5 TBXA2R TCEA3 TCEAL2 TCF15 TCF19 TCF3 TCF7L1 TCN1 TEK TENM1 TENM3 TENM4 TENT2 TERF1 TES TFAP2A TFAP2B TFAP2C TFPI TFPI2 TGFA TGFB2 TGFBR2 TH THBS4 THRSP THSD4 THSD7A THUMPD3 THY1 TIAM1 TIAM2 TICRR TIMELESS TIMP1 TIMP3 TIMP4 TIPARP TJP2 TK1 TLCD4-RWDD3 TLE4 TLL2 TLNRD1 TLR1 TLR4 TM4SF1 TMC7 TMEFF2 TMEM108 TMEM119 TMEM130 TMEM139 TMEM150C TMEM151B TMEM158 TMEM163 TMEM169 TMEM178B TMEM200A TMEM200C TMEM229B TMEM237 TMEM248 TMEM47 TMEM51 TMEM71 TMEM97 TMOD1 TMOD2 TMPO TMPRSS5 TMSB15A TMTC1 TMTC2 TNC TNFAIP2 TNFAIP6 TNFRSF10A TNFRSF11B TNFRSF21 TNFSF4 TNMD TNNT1 TNS1 TNXB TOM1L2 TOP2A TOX3 TPBG TPPP3 TPSAB1 TPSB2 TPX2 TRA2B TRABD2B TRAF1 TRAM1 TRAM1L1 TRARG1 TRERF1 TRHDE TRIB1 TRIL TRIM2 TRIM5 TRIM58 TRIM59 TRIM71 TRIM9 TRIOBP TRIP13 TRO TROAP TRPA1 TRPC3 TRPM3 TRPS1 TSC1 TSHR TSPAN11 TSPAN6 TSPYL4 TSTD1 TTC14 TTK TTLL7 TTLL9 TTYH3 TUBA4A TUBB3 TULP4 TUSC3 TWIST1 TYMS UBASH3B UBE2C UBE2T UBE3A UBL3 UCHL5 UCK2 UGT8 UHRF1 UNC13B UNC5B UNC5D UNC80 USP53 VASH2 VCAN VGLL3 VIT VPS13D VSNL1 VWA1 WDHD1 WDR64 WDR86 WIF1 WNT3 WNT5A WT1 XDH XG XKR4 XPNPEP3 XPO1 YPEL2 ZBP1 ZBTB20 ZBTB4 ZCCHC12 ZCCHC7 ZDHHC2 ZEB2 ZFAND4 ZFC3H1 ZFHX4 ZFP91 ZFPM2 ZIC1 ZIC2 ZIC5 ZMAT1 ZNF207 ZNF493 ZNF518A ZNF521 ZNF536 ZNF606 ZNF618 ZNF638 ZNF827 ZWILCH ZWINT ZYG11A

Column: pone.0178316.s010.xls-S10_Table-S10_Table_MPNST_vs_NF_unfiltered_list_of_genes_potentially_down-regulated_by_promoter_hypermethylation; pone.0178316.s010.xls-S10_Table-Unnamed_1
Caption: NF gene signature are listed in Table 3; the full list is given in **S10 Table**  MPNST vs. NF unfiltered list of genes potentially down-regulated by promoter hypermethylation.(XLS)  Click here for additional data file
Genes (55): ACKR1 ADAP1 AHNAK2 AMPD3 ANKRD29 ANKRD33B AQP1 ARRB1 C1orf198 C2CD2 CADM4 CAPN3 COX19 DBNDD2 FAM107A FGR FOXS1 GPR17 GSTM5 HCK HSD3B7 INPP5D ITGB4 L1TD1 LEP MBP MPZ MT1G MT1H MTARC1 MX2 NGFR PCP4L1 PINLYP PLD6 PPFIBP2 PPP1R1B PRIMA1 RAB40B RABGAP1L RAP1GAP2 RASGRF2 RASSF1 RCAN1 RHBDF1 S100B SLITRK2 SMIM5 SOX8 ST6GALNAC2 STAT6 TAMALIN TRAF1 TSTD1 TTYH1
